Paper: PMC7370736
Source: Rummagene, which extracts columns of genes from supplementary tables. Genes are given as human symbols even where the study used another organism, and not in the table's order.

Column: JCLA-34-e23359.nxml--Expression
Caption: is great hope that circRNAs and exo‐circRNAs may be used in medical oncology (Table **1**)  Overview of identified gastrointestinal malignancy‐associated circRNAsDownCNIH4PRDM5DLSTDONSONYAP1AKT3COL1A2ATL2KIAA0907LARP4KIAA1244SPECC1PSMC3UpMTO1SMARCA5FBLIM1ZKSCAN1SETD3TRIM33‐12EIF4G3ZFRHIPK3PRKDCVAPADUSP2PREX2
Genes (25): AKT3, ARFGEF3, ATL2, CNIH4, COL1A2, DLST, DONSON, DUSP2, EIF4G3, FBLIM1, HIPK3, KHDC4, LARP4, MTO1, PRDM5, PREX2, PRKDC, PSMC3, SETD3, SMARCA5, SPECC1, VAPA, YAP1, ZFR, ZKSCAN1
